Paper: PMC8746747 (part 4 of 6)
Gene lists read by software from the paper's tables and supplementary files (Rummagene). Names were converted to human gene symbols, whatever the organism studied; row order is not kept.

Column: pone.0261242.s009.xlsx-bal_CD8_T-Unnamed_0
Genes (1442): AAMDC ABCG1 ABHD5 ABI3 ABRACL ABT1 ACADVL ACAP1 ACER3 ACO1 ACP1 ACP5 ACTB ACTG1 ACTN1 ACTN4 ACTR2 ACTR3 ADA ADA2 ADAM19 ADAMTSL4 ADAR ADD3 ADISSP ADSL AGPAT2 AGRP AIF1 AIP AKNA AKR1A1 AKR1C3 ALAS1 ALDH2 ALDOA ALOX5 ALOX5AP AMFR ANKRD12 ANKRD44 ANLN ANP32A ANP32B ANP32E ANXA2 ANXA2R ANXA5 ANXA6 AP2S1 APBB1IP APIP APLP2 APOBEC3A APOBEC3C APOBEC3G APOBEC3H APOC1 APOC2 APOE APOL6 APRT ARAP2 ARF1 ARF5 ARGLU1 ARHGAP15 ARHGAP4 ARHGAP45 ARHGAP9 ARHGDIA ARHGDIB ARHGEF1 ARHGEF3 ARID4B ARID5A ARID5B ARIH2 ARL2 ARL4C ARL6IP1 ARL6IP6 ARPC1B ARPC4 ARPC5 ARPC5L ASAH1 ASF1A ASF1B ASPM ATAD2 ATOX1 ATP1B1 ATP1B3 ATP2A3 ATP5F1B ATP5F1C ATP5F1D ATP5MC2 ATP5MJ ATP5MK ATP5PB ATP5PO ATP6AP1 ATP6AP2 ATP6V0B ATP6V0C ATP6V0D1 ATP6V0E1 ATP6V0E2 ATP6V1E1 ATP6V1F ATRX AXL B2M B4GALT1 BACC1 BAG1 BAK1 BANF1 BATF BAX BAZ1A BAZ1B BCAP31 BCL11B BCL2A1 BCL3 BCL7B BDP1 BHLHE40 BHLHE41 BIN1 BIN2 BIRC3 BLOC1S1 BLVRA BLVRB BOLA3 BPTF BRCA2 BRD2 BRI3 BST1 BST2 BTF3 BTF3L4 BTG3 BTN3A2 BUB3 C12orf57 C12orf75 C1GALT1 C1QA C1QB C1QBP C1QC C1orf162 C1orf56 C21orf91 CACYBP CALM1 CALM2 CALM3 CALR CAMK4 CAMP CAP1 CAPG CAPN2 CAPZA2 CAPZB CARD16 CARHSP1 CASP3 CAT CBLB CCDC167 CCDC85B CCDC88A CCL18 CCL2 CCL23 CCL3 CCL3L1 CCL4 CCL4L2 CCL5 CCL7 CCL8 CCNA2 CCND2 CCND3 CCNI CCT2 CCT3 CCT6A CCT7 CD14 CD151 CD163 CD164 CD2 CD226 CD247 CD27 CD302 CD320 CD37 CD38 CD3D CD3E CD3G CD44 CD48 CD5 CD52 CD59 CD6 CD63 CD68 CD69 CD7 CD70 CD74 CD81 CD86 CD8A CD8B CD9 CD96 CD99 CDC37 CDC42 CDCA2 CDCA4 CDCA5 CDCA7 CDCA8 CDK2AP2 CDK6 CDKN1B CDT1 CEBPB CEBPD CELF2 CENPE CENPF CENPU CEP57 CERS6 CES1 CFD CFL1 CFLAR CHCHD2 CHD9 CHMP3 CHMP4A CHP1 CHST12 CIRBP CISH CKAP2L CKLF CLDN7 CLDND1 CLEC12A CLEC2B CLEC2D CLEC4A CLEC7A CLIC1 CLIC3 CLIC4 CLSPN CLTB CMPK2 CMTM6 CNBP CNIH4 CNN2 CNP CNPY2 COMT COPE COPRS CORO1A CORO1C COTL1 COX16 COX5A COX6A1 COX8A COXFA4 COXFA4L3 CPE CPEB4 CPNE1 CPVL CREBZF CREG1 CREM CRIP1 CRTAP CSK CSNK2B CST3 CST7 CSTA CSTB CTLA4 CTNNB1 CTSA CTSB CTSC CTSD CTSH CTSL CTSS CTSW CTSZ CXCL10 CXCL16 CXCL8 CXCR3 CXCR6 CYB5A CYB5B CYB5R3 CYBA CYBB CYBC1 CYCS CYFIP2 CYLD CYP27A1 CYTIP DAB2 DBI DCXR DDIT4 DDOST DDX39A DDX60 DDX60L DEF6 DENND2D DHFR DHRS3 DMAC1 DNAJB1 DNAJC15 DNAJC9 DNASE2 DNMT1 DNPH1 DPP4 DPYSL2 DRAP1 DST DSTN DTX3L DUSP1 DUSP2 DUSP4 DUT DYNC1I2 DYNLL1 DYNLT1 EBPL ECE1 ECH1 EEF1A1 EEF1B2 EEF1D EEF2 EFHD2 EID1 EIF1AY EIF2AK2 EIF2S2 EIF3E EIF3F EIF3G EIF3M EIF4EBP1 EIF4H EIF5A ELF1 ELOB ELOVL5 EMB EMD ENDOD1 ENO1 ENSA ENY2 EPB41 EPC1 EPSTI1 ERH ESD ESRRA ETS1 EVI2B EVI5 EVL EWSR1 EZH2 EZR FABP4 FABP5 FAM111B FAM177A1 FANCI FAS FASLG FBL FBP1 FBXO5 FBXO6 FCER1G FCGR1A FCGR2A FCGR3A FCGRT FCMR FEN1 FEZ2 FHL1 FKBP11 FKBP2 FKBP8 FLOT1 FLT3LG FN1 FNBP1 FOLR3 FOS FRMD4B FTH1 FTL FURIN FYB1 FYN GAA GALM GAPDH GATA3 GBP1 GBP2 GBP4 GBP5 GCA GCH1 GCHFR GCNT1 GIMAP4 GIMAP6 GIMAP7 GINS2 GLA GLDN GLRX GLUL GNG2 GNG5 GNLY GOLIM4 GPBP1 GPCPD1 GPI GPNMB GPR171 GPR174 GPR25 GPRIN3 GPX4 GRAP2 GRB2 GRN GSN GSTK1 GSTO1 GTF3A GTF3C6 GUK1 GUSB GYG1 GZMA GZMB GZMH GZMK GZMM H1-2 H1-3 H1-4 H1-5 H2AC11 H2AC12 H2AC16 H2AC17 H2AC20 H2AC21 H2AX H2AZ1 H2AZ2 H2BC18 H2BC9 H3-3B H3C10 H3C2 H3C3 H3C7 H3C8 H4C3 HAPLN3 HAVCR2 HCK HCLS1 HCST HDAC1 HELB HELZ2 HERC5 HERC6 HEXA HEXB HIF1A HIGD1A HIGD2A HINT1 HIPK2 HLA-A HLA-C HLA-DMA HLA-DMB HLA-DPA1 HLA-DPB1 HLA-DQA1 HLA-DQA2 HLA-DQB1 HLA-DRA HLA-DRB1 HLA-DRB5 HLA-E HM13 HMGA1 HMGB2 HMGN1 HMGN3 HMGN4 HNMT HNRNPA0 HNRNPA1 HNRNPA2B1 HNRNPA3 HNRNPC HNRNPDL HNRNPF HNRNPH1 HNRNPK HNRNPLL HNRNPR HNRNPU HNRNPUL1 HOPX HP HPGD HPRT1 HSD17B11 HSH2D HSP90AA1 HSP90AB1 HSP90B1 HSPA1A HSPA1B HSPA5 HSPA8 HSPB1 HSPD1 HSPE1 HTATSF1 ICAM3 ICOS ID2 ID3 IDH2 IER2 IER3 IER3IP1 IFI16 IFI27 IFI30 IFI35 IFI44 IFI44L IFI6 IFIH1 IFIT1 IFIT2 IFIT3 IFIT5 IFITM1 IFITM2 IFITM3 IFNG IFNGR1 IGF1 IGFBP2 IGSF6 IKZF1 IKZF3 IL10RA IL1RN IL2RA IL2RB IL32 IL7R ILF2 ILF3 IMPDH2 INHBA INO80E IPCEF1 IQGAP1 IQGAP3 IRF1 IRF4 IRF7 ISG15 ISG20 ITGA1 ITGA4 ITGAE ITGB1 ITGB2 ITGB7 ITK ITM2A ITM2B ITM2C JAK1 JAK3 JAML JUN JUNB KCNA3 KCTD12 KHDRBS1 KIAA0040 KIF20B KIF21A KIF2A KIFC1 KLF6 KLRC1 KLRD1 KMT2A KMT2E KNL1 KRAS KRT10 KRTCAP2 LAG3 LAIR1 LAMP1 LAMP2 LAMP3 LAMTOR1 LAMTOR2 LAMTOR4 LAMTOR5 LAP3 LAPTM4A LAPTM5 LAT LBH LBR LCK LCP1 LCP2 LDHA LDHB LEPROT LGALS1 LGALS3 LGALS3BP LIG1 LIMD2 LIME1 LIPA LMNA LMNB1 LNPEP LPIN2 LPL LRBA LRP1 LRPAP1 LRRC59 LSM2 LSM7 LSP1 LST1 LTA LTA4H LTB LY6E LY86 LY96 LYZ MAGOH MAP4K1 MARCHF1 MARCO MAT2B MATK MBP MCEMP1 MCL1 MCM2 MCM3 MCM4 MCM5 MCM7 MCOLN1 MCOLN2 MDH1 MDH2 MEA1 METTL26 MFSD1 MGST1 MGST2 MGST3 MICB MICOS10 MIER1 MIF MKI67 MMADHC MME MNDA MPG MRC1 MRPL10 MRPL23 MRPL37 MRPL52 MRPS24 MRPS34 MRPS6 MS4A4A MS4A6A MS4A7 MSN MSR1 MSRB2 MT-ATP6 MT-ATP8 MT-CO1 MT-CO2 MT-CO3 MT-CYB MT-ND1 MT-ND2 MT-ND3 MT-ND4 MT-ND4L MT-ND5 MT-ND6 MT1E MT1G MT1X MT2A MTG1 MTHFD2 MTPN MX1 MX2 MYCBP2 MYDGF MYH9 MYL12A MYL6 MZB1 MZT2A MZT2B N4BP1 NACA NAMPT NANS NAP1L4 NAPA NASP NCAPD3 NCAPG NCAPH NCEH1 NCF2 NCOA3 NCOR1 NCOR2 NDC80 NDUFA11 NDUFA12 NDUFA13 NDUFA6 NDUFA7 NDUFAB1 NDUFB1 NDUFB11 NDUFB8 NDUFB9 NDUFC2 NDUFV1 NDUFV2 NEDD8 NEIL3 NENF NFATC2 NFKBIA NHERF1 NINJ1 NKG7 NME2 NMI NMT1 NOL7 NONO NOP10 NOP58 NPC2 NPDC1 NPM1 NPTN NRDC NSD2 NSD3 NSRP1 NT5C NT5C3A NUB1 NUCKS1 NUCLEOLIN NUDT1 NUDT21 NUP210 NUP214 NUPR1 NUTF2 OAS1 OAS2 OAS3 OASL OAZ1 OCIAD2 ODC1 ODF2L OGFR OGFRL1 OGT OLR1 OPTN OSBPL11 OSCAR OTUB1 OXCT1 OXNAD1 PAFAH1B1 PALM2AKAP2 PAPSS1 PARK7 PARP1 PARP10 PARP14 PARP8 PARP9 PAXX PCBP1 PCBP2 PCED1B PCLAF PCM1 PCOLCE2 PDAP1 PDCD1 PDCD5 PDE4B PDE4D PDIA3 PDIA6 PDLIM1 PECAM1 PET100 PFDN1 PFDN5 PFKP PFN1 PGAM1 PGD PHB2 PHF11 PHF19 PHLDA1 PHLDA3 PIK3R1 PIM1 PIM2 PLAAT3 PLAAT4 PLAC8 PLAUR PLBD1 PLD3 PLEKHB2 PLEKHF1 PLIN2 PLP2 PLSCR1 PLXDC2 PMAIP1 PML PMS2 PNN PNPLA6 PNPT1 PNRC2 POLR1H POLR2E PPA1 PPARG PPDPF PPIA PPIB PPIC PPM1G PPM1K PPP1CA PPP1CB PPP1R15A PPP1R18 PPP3CC PPP4C PPP4R2 PPT1 PRC1 PRDM1 PRDX1 PRDX2 PRELID1 PRF1 PRKACB PRKCH PRKD2 PRMT1 PRPF40A PRRC2C PSAP PSAT1 PSIP1 PSMA2 PSMA4 PSMA5 PSMA6 PSMA7 PSMB10 PSMB2 PSMB3 PSMB8 PSMB9 PSMC5 PSMD8 PSME1 PSME2 PSTPIP1 PTGES3 PTMS PTPMT1 PTPN12 PTPN22 PTPN6 PTPN7 PTPRC PTPRCAP PTTG1 PTTG1IP PUF60 PYCARD PYHIN1 QSOX1 RAB11B RAB13 RAB1A RAB1B RAB27A RAB29 RAB31 RAB32 RAB5IF RAB7A RAC1 RAC2 RACK1 RAD21 RALA RALBP1 RALY RAN RANBP1 RASAL3 RBBP6 RBBP8 RBCK1 RBIS RBL2 RBM17 RBM3 RBM8A RBMX RBP4 RBPJ RCSD1 RDX RELB RESF1 RETN RFC1 RGCC RGL4 RGS1 RGS10 RHEB RHOF RHOG RHOH RIGI RIPOR2 RNASE6 RNASEH2A RNASEH2B RNASET2 RNF130 RNF167 RNF187 RNF19A RNF213 RNH1 RNPEP RNPS1 ROCK1 ROMO1 RORA RPA1 RPL10A RPL12 RPL13 RPL13A RPL14 RPL15 RPL17 RPL18 RPL18A RPL19 RPL21 RPL22L1 RPL23 RPL24 RPL26 RPL27 RPL27A RPL28 RPL29 RPL30 RPL31 RPL35A RPL36 RPL36A RPL37 RPL37A RPL38 RPL39 RPL4 RPL41 RPL5 RPL6 RPL7 RPL7A RPL8 RPLP0 RPLP1 RPLP2 RPS10 RPS11 RPS12 RPS13 RPS15A RPS17 RPS20 RPS21 RPS23 RPS24 RPS26 RPS27 RPS27L RPS28 RPS29 RPS3 RPS3A RPS4X RPS4Y1 RPS5 RPS7 RPS8 RPSA RRM1 RSAD2 RSF1 RSRP1 RTN3 RTN4 RTP4 RTRAF RUNX3 S100A10 S100A11 S100A13 S100A4 S100A6 S100A8 S100A9 SAE1 SAMD3 SAMD9 SAMD9L SAMSN1 SARAF SASH3 SAT1 SCCPDH SCD SCML4 SCP2 SCPEP1 SDCBP SDHA SEC11A SEC11C SEC13 SEC61B SEC61G SEC62 SELENOS SELL SELPLG SEM1 SEMA4D SEPTIN1 SEPTIN6 SEPTIN7 SEPTIN9 SERBP1 SERF2 SERPINA1 SERPINB6 SERPINB9 SERPING1 SETX SF1 SF3A2 SF3B1 SF3B2 SF3B4 SFPQ SFT2D1 SFXN1 SGK1 SGMS2 SH2D1A SH2D2A SH3BGRL SH3BGRL3 SH3KBP1 SHFL SHISA5 SHMT2 SHTN1 SIGIRR SIRPG SIT1 SKAP1 SKAP2 SLA2 SLAMF1 SLBP SLC11A1 SLC15A3 SLC16A3 SLC25A24 SLC25A3 SLC25A5 SLC2A3 SLC38A1 SLC38A5 SLC39A10 SLC3A2 SLC71A2 SLC7A5 SLC7A7 SLCO2B1 SLFN12L SLFN5 SLTM SMARCA5 SMARCE1 SMC1A SMC3 SMC4 SMC5 SMCHD1 SMCO4 SMIM14 SMIM30 SNRPA SNRPB SNRPD2 SNRPD3 SNRPF SNRPG SNU13 SNX10 SNX2 SNX3 SNX6 SOCS1 SOD2 SORT1 SP100 SP110 SP140 SPG21 SPI1 SPINT2 SPOCK2 SPP1 SPTAN1 SRGN SRM SRP9 SRRM1 SRSF1 SRSF10 SRSF11 SRSF3 SRSF4 SRSF5 SRSF7 SS18L2 SSNA1 SSR2 STAMBPL1 STAT1 STAT4 STING1 STK17A STK17B STK4 STMN1 STOML2 STXBP2 SUB1 SUMF2 SUMO3 SUN2 SUPT16H SURF4 SUSD3 SVIL SYNE1 SYNE2 SYNRG SYTL2 TADA3 TAF15 TAF1D TAGLN2 TANK TAOK1 TAOK3 TAP1 TBC1D10C TBCA TBCB TBX21 TC2N TCEA1 TCEAL3 TCEAL4 TCEAL8 TCF7L2 TENT5C TERF2IP TESC TESPA1 TFRC TGFBI TGM2 TGOLN2 THBS1 THEMIS THOC3 THRAP3 TIGIT TIMM17B TIMP1 TIMP2 TIPIN TKT TLE5 TMA7 TMBIM4 TMBIM6 TMC8 TMEM106C TMEM109 TMEM219 TMEM256 TMEM50A TMEM59 TMPO TMSB10 TMSB4X TNFAIP3 TNFAIP8 TNFRSF18 TNFRSF1B TNFRSF4 TNFSF10 TNFSF13B TNFSF14 TNIP1 TNNI2 TOMM5 TOP2A TOX TPI1 TPM3 TPM4 TPP1 TPR TPX2 TRABD TRAF3IP3 TRAFD1 TRANK1 TRAPPC1 TRAT1 TREM1 TREM2 TRIM21 TRIM22 TRIM25 TRIM26 TRMT112 TSC22D3 TSC22D4 TSPAN3 TSPAN5 TSPO TSTD1 TTC39C TUBA1B TUBA1C TUBA4A TUBB TUBB4B TUBB6 TUFM TWF2 TXN TXNIP TYMP TYMS TYROBP UBA52 UBALD2 UBB UBC UBE2D2 UBE2D3 UBE2E2 UBE2F UBE2I UBE2L6 UBE2N UPP1 UQCR10 UQCR11 UQCRQ USP1 USP15 USP18 UTRN VAMP5 VAMP8 VCP VDAC1 VEGFB VIM VKORC1 VMO1 VPS29 VPS35 VSIG4 WARS1 WAS WDR1 WIPF1 XAF1 XBP1 XCL1 XCL2 XRCC6 XRN1 YARS1 YBX1 YBX3 YWHAH YWHAQ YWHAZ ZAP70 ZBP1 ZEB2 ZFP36 ZFP36L1 ZFP36L2 ZNF107 ZNF683 ZNFX1 ZYX

Column: pone.0261242.s009.xlsx-bal_Int_MoMa-Unnamed_0
Genes (1088): ABCA1 ABCG1 ABHD12 ABHD5 ABI3 ACAA1 ACO1 ACOT2 ACOT7 ACOT9 ACP2 ACP5 ACSL1 ACTB ACTG1 ACTR2 ACTR3 ADA2 ADAMTSL4 ADAR ADGRE5 ADH5 ADIPOR1 ADISSP ADM ADTRP AGPAT2 AGRP AHNAK AK2 AKIRIN2 AKR1A1 AKR1B1 AKR1C3 ALAS1 ALDH1A1 ALDH2 ALDH3A2 ALDOA ALOX5 ALOX5AP ANKRD22 ANOS1 ANXA1 ANXA4 ANXA5 AP1S2 APEX1 APIP APLP2 APOBEC3A APOC1 APOC2 APOE AQP9 ARF1 ARF5 ARF6 ARHGAP18 ARHGDIB ARL4C ARL6IP1 ARL8A ARL8B ARLN ARPC1B ARPC4 ATF3 ATF5 ATG3 ATOX1 ATP13A3 ATP1B1 ATP5F1E ATP5IF1 ATP5MC2 ATP5MC3 ATP5MG ATP5MJ ATP5PD ATP5PO ATP6AP2 ATP6V0C ATP6V1F ATP6V1G1 ATRAID AXL AZI2 B2M B3GNT2 B4GALT5 BANF1 BAX BAZ1A BBLN BCL2A1 BEX3 BEX4 BHLHE40 BHLHE41 BLOC1S1 BLOC1S2 BLVRA BNIP3L BRI3 BRK1 BSG BST2 BTG1 BTK C1QA C1QB C1QC C1orf162 C1orf56 C3AR1 C5AR1 CALHM6 CALM1 CALM2 CALM3 CALR CAPG CAPN2 CAPZA1 CARD16 CASP1 CAT CBR1 CCDC85B CCDC88A CCDC90B CCL18 CCL2 CCL23 CCL3 CCL3L1 CCL4 CCL4L2 CCL7 CCL8 CCNI CCNL1 CCPG1 CCR1 CCRL2 CD14 CD151 CD163 CD164 CD274 CD300E CD300LF CD302 CD36 CD37 CD38 CD4 CD40 CD44 CD46 CD47 CD48 CD52 CD55 CD59 CD63 CD68 CD69 CD72 CD74 CD81 CD82 CD83 CD84 CD9 CD99 CDC37 CDC42 CDC42EP3 CDKN1A CEBPB CEBPD CES1 CFD CFLAR CHCHD10 CHLSN CHMP4B CIAO2A CIMAP1B CITED2 CKLF CLEC12A CLEC2B CLEC4A CLIC1 CLU CMC2 CMPK2 CMTM7 CNBP CNDP2 CNPY3 COA6 COMMD6 COMMD9 COMT COPS9 COQ2 CORO1A CORO1B COX14 COX6A1 COX7C COXFA4 COXFA4L3 CPE CPEB4 CREG1 CREM CRIP1 CRTAP CSF2RB CST3 CSTA CSTB CTNNB1 CTSB CTSC CTSD CTSH CTSL CTSS CXCL10 CXCL11 CXCL16 CXCL2 CXCL3 CXCL8 CXCL9 CXCR4 CYB5A CYB5R3 CYBA CYP1B1 CYP27A1 CYRIB CYSTM1 DAB2 DBNDD2 DCXR DDAH2 DDHD1 DDIT3 DDOST DDX17 DDX21 DDX3X DDX5 DDX60L DECR1 DEFB1 DEK DEMA1 DLD DMAC1 DNAJA1 DNAJC15 DNASE2 DOK2 DPEP2 DPYSL2 DRAM1 DRAM2 DRAP1 DSE DST DSTN DTX3L DUSP1 DUSP6 DYNLT1 ECH1 EDEM2 EEF1A1 EEF2 EHD4 EIF1 EIF2AK2 EIF3E EIF4A2 EIF4EBP1 EIF4G2 ELF1 ELOB ELOC EML4 EMP1 EMP3 ENO1 EPN1 EPSTI1 EREG ERH ERP29 ESRRA ETHE1 ETS2 ETV6 EVI2B EVL EZR FABP4 FABP5 FAM162A FAM177A1 FBP1 FCER1G FCGR1A FCGR2A FCGR3A FCGRT FCN1 FFAR4 FGD2 FGL2 FGR FIS1 FKBP8 FLNA FLOT1 FN1 FNDC3B FNIP2 FOLR3 FOS FOSB FPR1 FPR2 FPR3 FTH1 FTL FUCA1 FXYD6 FYB1 G0S2 GAA GABARAP GADD45B GAPDH GBP1 GBP2 GBP4 GBP5 GCH1 GCHFR GGA2 GIMAP4 GK GLRX GLUL GM2A GMFG GMPR GNA13 GNB2 GNG10 GNG5 GNPTG GPD1 GPNMB GPR183 GPR65 GPRIN3 GRB2 GRINA GRN GSN GSTK1 GSTO1 GSTP1 GTF2B GYPC H1-0 H1-10 H2AC19 H2AC6 H2AJ H3-3A H3-3B H4C3 HACD4 HAMP HAVCR2 HCAR2 HCK HCST HDDC2 HEBP1 HELZ2 HERC5 HES4 HEXA HEXB HIF1A HIGD2A HLA-A HLA-B HLA-C HLA-DMA HLA-DMB HLA-DPA1 HLA-DPB1 HLA-DQA1 HLA-DQA2 HLA-DQB1 HLA-DQB2 HLA-DRA HLA-DRB1 HLA-DRB5 HLA-E HLA-F HM13 HMGA1 HMGB2 HMGN1 HMGN2 HMGN3 HMOX1 HNMT HNRNPH1 HNRNPU HP HPS5 HPSE HSBP1 HSD17B11 HSP90AA1 HSP90B1 HSPA1A HSPA5 HSPA8 HVCN1 ICAM1 ICAM2 ID2 ID3 IDO1 IER2 IER3 IFI16 IFI27 IFI27L2 IFI30 IFI35 IFI44 IFI44L IFI6 IFIH1 IFIT1 IFIT2 IFIT3 IFITM1 IFITM2 IFITM3 IFNGR2 IGFBP2 IGFLR1 IL10RA IL1B IL1R2 IL1RN IL27 IL4I1 INHBA INSIG1 IQGAP1 IRAK1 IRF1 IRF2 IRF7 ISCU ISG15 ISG20 ITGAX ITM2B JAK1 JAML JPT1 JUN JUNB JUND KLF10 KLF2 KLF4 KLF6 KLHDC8B KMO KRTCAP2 LAMP2 LAMTOR1 LAMTOR2 LAMTOR4 LAP3 LCP2 LDHA LDHB LGALS1 LGALS3BP LGALS9 LGMN LHFPL2 LILRA5 LILRB1 LILRB2 LILRB4 LIMA1 LIMS1 LIPA LITAF LPL LRP1 LRPAP1 LSM10 LSM6 LST1 LTA4H LY6E LY86 LYN LYSMD2 LYZ MAFB MAN2B1 MAP1LC3B MAP3K8 MARCHF1 MARCKS MARCO MCEMP1 MCL1 MCUB MDH1 MDK MEA1 METRNL MFSD1 MGAT1 MGST2 MGST3 MICOS13 MIDN MIF MIF4GD MIIP MINK1 MIS18BP1 MLF2 MLX MME MMP19 MNDA MOB1A MPP1 MRC1 MRPL17 MRPL27 MRPL34 MRPL40 MRPL43 MRPL54 MRPL57 MRPS18C MS4A4A MS4A6A MS4A7 MSR1 MT-ATP6 MT-ATP8 MT-CO1 MT-CO2 MT-CO3 MT-CYB MT-ND1 MT-ND2 MT-ND3 MT-ND4 MT-ND4L MT-ND5 MT-ND6 MT1A MT1E MT1F MT1G MT1H MT1M MT1X MT2A MTHFD2 MTLN MX1 MX2 MXD1 MYADM MYD88 MYDGF MYL12A MYOF N4BP2L2 NAA38 NADK NAGK NAMPT NAP1L1 NAPA NBPF14 NCF1 NCF2 NCF4 NCOA7 NCSTN NDUFA11 NDUFA12 NDUFA13 NDUFA2 NDUFB1 NDUFB3 NDUFB7 NDUFB8 NDUFC1 NDUFC2 NDUFS5 NDUFV2 NECTIN2 NEDD8 NENF NEXN NFE2L2 NFKBIA NFKBIZ NHLRC3 NINJ1 NME2 NMI NOP53 NPC2 NR1H2 NR1H3 NR3C1 NRBF2 NRIP1 NT5C3A NUCB1 NUPR1 OAS1 OAS2 OAS3 OASL OAZ1 OLR1 OPTN OSBPL1A OSCAR OTUB1 OTUD1 P2RX4 P2RX7 PABPC1 PARP10 PARP12 PARP14 PARP9 PARVG PCBP1 PCBP2 PCOLCE2 PDE4DIP PDIA3 PDIA6 PDK4 PDLIM1 PDXK PEBP1 PECAM1 PET100 PFDN5 PFN1 PGAM1 PGD PHACTR4 PHB1 PHF11 PHLDA2 PHLDA3 PILRA PIM1 PIM3 PLA2G15 PLA2G7 PLAAT3 PLAAT4 PLAC8 PLAUR PLBD1 PLD3 PLEK PLEKHO1 PLSCR1 PLXDC2 PML PNPLA6 PNRC1 POLD4 POLR2L POMP PPARG PPCS PPDPF PPIA PPIB PPIC PPP1CB PPP1R15A PPP1R18 PPT1 PRDX1 PRELID1 PRPF38B PRR13 PRSS21 PSAP PSMA2 PSMA6 PSMA7 PSMB10 PSMB6 PSMB8 PSMB9 PSME2 PTAFR PTGER2 PTMS PTPMT1 PTPRE PTTG1IP PYCARD PYURF RAB10 RAB13 RAB1A RAB20 RAB24 RAB31 RAB5IF RAB8A RABAC1 RABGAP1L RACK1 RALA RASAL2 RASSF4 RBCK1 RBIS RBM47 RBMS1 RBP4 RBX1 RELB RETN REX1BD RGCC RGL1 RGS1 RGS10 RGS19 RHBDD2 RHOA RHOB RHOG RIGI RIPK2 RMDN3 RNASE1 RNASEK RNASET2 RNF114 RNF130 RNF19B RNF213 RPL10 RPL10A RPL11 RPL12 RPL13 RPL13A RPL14 RPL15 RPL17 RPL18A RPL21 RPL22 RPL23 RPL23A RPL24 RPL26 RPL27 RPL27A RPL28 RPL29 RPL3 RPL30 RPL31 RPL32 RPL34 RPL35 RPL35A RPL36A RPL37A RPL38 RPL39 RPL4 RPL41 RPL5 RPL6 RPL7 RPL9 RPLP1 RPLP2 RPS10 RPS11 RPS13 RPS14 RPS15 RPS15A RPS16 RPS17 RPS18 RPS19 RPS2 RPS20 RPS23 RPS24 RPS25 RPS26 RPS27 RPS27A RPS29 RPS3 RPS3A RPS4X RPS5 RPS6 RPS8 RPS9 RRAGC RRBP1 RSAD2 RSL1D1 RSL24D1 RTCB RTN3 RTP4 S100A10 S100A11 S100A12 S100A13 S100A4 S100A8 S100A9 S100P SAMD9 SAMD9L SAMSN1 SAP18 SARAF SAT1 SCARB2 SCCPDH SCD SCIMP SCP2 SCPEP1 SDCCAG8 SDS SEC11A SEC61B SEC61G SELENOH SELENOK SELENOW SEM1 SEPTIN11 SEPTIN4 SERPINA1 SERPINB1 SERPINB2 SERPINB6 SERPINB9 SERPING1 SERTAD1 SGK1 SH3BGRL SH3BGRL3 SHFL SHISA5 SHTN1 SIDT2 SIGLEC1 SIGLEC7 SKP1 SLAMF7 SLAMF8 SLC11A1 SLC15A3 SLC25A37 SLC25A6 SLC27A3 SLC2A3 SLC31A1 SLC31A2 SLC38A2 SLC39A8 SLC3A2 SLCO2B1 SLIRP SLPI SMCHD1 SMCO4 SMIM30 SNRPC SNX10 SNX2 SNX3 SNX6 SOCS1 SOCS3 SOD2 SP100 SP110 SPARC SPCS3 SPHK1 SPI1 SPN SPP1 SQSTM1 SRGAP2 SRGN SRSF3 SSB SSU72 STAB1 STAC STAC3 STAP1 STAT1 STAT2 STAT3 STMN1 STOM STX11 STXBP2 SUB1 SUMO2 SUPT4H1 SVIL SYNGR2 TAGAP TAGLN2 TAOK1 TAP1 TASL TAX1BP1 TBC1D4 TBCA TCEA3 TCEAL8 TCF7L2 TCIRG1 TCN2 TENT5A TFEC TFPT TFRC TGFB1 TGFBI TGFBR2 TGM2 TGOLN2 THEMIS2 TIMP1 TIMP2 TIPE2 TKT TLE5 TLR2 TMA7 TMBIM4 TMBIM6 TMED10 TMEM140 TMEM14C TMEM167A TMEM176A TMEM176B TMEM179B TMEM219 TMEM35B TMEM50A TMSB10 TMSB4X TNF TNFAIP3 TNFAIP6 TNFRSF1B TNFSF10 TNFSF13 TNFSF13B TNNI2 TOMM5 TOMM7 TPI1 TPM3 TPM4 TPT1 TREM1 TREM2 TRIM14 TRIM21 TRIM22 TRIR TRMT112 TSC22D3 TSPAN3 TSPAN4 TSPO TUBA1B TUBA1C TXN TXNIP TYMP TYROBP UBA52 UBALD2 UBB UBC UBE2D3 UBE2J1 UBE2L6 UCP2 UPP1 UQCR10 UQCR11 UQCRB USP18 VAMP5 VAMP8 VASP VAT1 VCAN VIM VKORC1 VMO1 VPS29 VSIG4 VTI1B WARS1 WASHC1 WBP2 WDR83OS WIPF1 WSB1 XAF1 XBP1 XRN1 YWHAZ ZBP1 ZC3HAV1 ZEB2 ZFP36 ZFP36L1 ZFP36L2 ZNF385A ZNF706 ZNFX1 ZNG1B ZYX

Column: pone.0261242.s009.xlsx-bal_Plasmacytoid_Dendritic-Unnamed_0
Genes (1391): A1BG AAMP ABT1 ACAA1 ACAP1 ACP5 ACSBG1 ACSL3 ACTB ACTG1 ACTN4 ACYP2 ADA ADAM19 ADAR ADGRE5 AEBP1 AFF1 AFF3 AFF4 AGPAT5 AHCY AHI1 AIDA AIF1 AK2 AKAP9 AKIRIN1 AKIRIN2 AKNA AKT2 ALDH2 ALDOA ALG2 ALOX5 ALOX5AP ANAPC16 ANAPC5 ANKIB1 ANKRD10 ANKRD11 ANKRD12 ANTXR2 ANXA1 ANXA2 ANXA5 AP1M1 AP2S1 AP3B1 AP3M1 APBB1IP APEX1 APH1A APLP2 APOBEC3A APOC1 APOC2 APOE APP APPL1 AREG ARF1 ARF6 ARHGAP15 ARHGAP17 ARHGAP31 ARHGAP45 ARHGDIB ARHGEF3 ARID2 ARID5A ARL4C ARL5A ARMC10 ARMH1 ARPC1B ASAH1 ATAD2B ATF3 ATF5 ATF7IP ATOSA ATP13A1 ATP1B1 ATP2A3 ATP5F1B ATP5F1E ATP5ME ATP5MF ATP5MJ ATP5MK ATP5PO ATP6AP2 ATP6V0B ATP6V0C ATP6V1B2 ATP6V1F ATP6V1G1 ATP8A1 ATRX AUP1 AXL B2M B3GNT2 B4GALT5 BACC1 BAG1 BANP BAZ1A BBX BCCIP BCL11A BCL2A1 BCL2L13 BET1 BHLHE40 BHLHE41 BICD2 BLNK BLOC1S1 BLTP2 BRCA2 BRD2 BRI3 BST2 BTAF1 BTF3L4 BTG1 BTG2 BUD23 C11orf58 C12orf57 C12orf75 C15orf61 C1QA C1QB C1QC C1orf162 C22orf39 CALCRL CALM1 CALM2 CALR CAMTA1 CANX CAPG CAPRIN1 CARD11 CARD16 CASP3 CCDC112 CCDC183 CCDC186 CCDC32 CCDC50 CCDC57 CCDC88A CCL18 CCL2 CCL3 CCL3L1 CCL4 CCL4L2 CCL7 CCL8 CCNI CCR1 CCR7 CCS CD163 CD164 CD2AP CD302 CD320 CD36 CD37 CD38 CD4 CD44 CD48 CD52 CD55 CD63 CD69 CD74 CD81 CD83 CD9 CD99 CDC37 CDC40 CDC42 CDC73 CDK17 CDK2AP2 CDK9 CDKN1A CDKN2D CEBPB CENPC CEP350 CEP57 CES1 CFAP119 CFD CFLAR CGAS CHAF1A CHD2 CHD9 CHMP3 CHMP4B CHST12 CIAO2A CIITA CILK1 CIMAP1B CIRBP CKLF CKS2 CLASRP CLCN5 CLEC12A CLEC2D CLEC4A CLEC4C CLEC7A CLIC1 CLIC3 CLN8 CLPTM1 CMPK2 CMTM7 CNP CNPY3 COBLL1 CORO1A COTL1 COX5A COX5B COX6C COX7A2 COX7A2L COX7C COXFA4 COXFA4L3 CPLX1 CPNE3 CPVL CREG1 CREM CRIP1 CRYBG3 CSF2RB CSNK2B CST3 CSTA CSTB CTNS CTSB CTSC CTSD CTSH CTSL CTSS CUL4B CUX1 CWC25 CXCL10 CXCL16 CXCL8 CXCR3 CXCR4 CYB561A3 CYB5A CYB5R3 CYBA CYFIP2 CYP27A1 CYP51A1 CYSLTR1 CYTIP DAD1 DBI DBNL DCK DCPS DDA1 DDIT4 DDOST DDX17 DDX18 DDX21 DDX5 DDX60 DDX60L DEFB1 DEK DERL3 DHPS DHRS7 DHTKD1 DHX36 DHX58 DMXL1 DNAJA1 DNAJC1 DNAJC15 DNAJC4 DNASE1L3 DNMT1 DRAP1 DRD4 DSN1 DTX2 DTX3L DUSP1 DUSP22 DUSP5 DUSP6 DYNC1I2 DYNLL1 DYNLT1 EAF2 ECI2 EDEM1 EEF1A1 EEF1B2 EEF1D EEF1G EEF2 EFHC1 EHD4 EIF1 EIF1AY EIF2AK2 EIF2AK4 EIF2S2 EIF3A EIF3D EIF3E EIF3F EIF3L EIF3M EIF4B EIF4EBP3 EIF4G2 EIF4H EIF5 EIF5A ELF1 ELOB EMC6 EMD EMP1 EMP3 ENO1 ENPP2 ENSA EPC1 EPSTI1 ERGIC2 ERGIC3 ERH ERN1 ERP29 ESRRA ETFRF1 ETV6 EVI2B EVL EXOC4 EZR FAABTP FABP4 FABP5 FASTK FBP1 FBXO6 FCER1G FCGR1A FCGR2A FCGR3A FCGRT FCHSD2 FDFT1 FDPS FERMT3 FGD2 FKBP11 FKBP1A FKBP2 FLNB FLT3 FMNL1 FN1 FN3KRP FNBP4 FOS FOSB FPGS FTH1 FTL FUS FXR1 FYB1 FYRD1 GABARAP GABARAPL2 GADD45B GALNT2 GALNT3 GAPDH GAPT GAS6 GBP1 GBP4 GBP5 GCH1 GCHFR GCNT2 GEN1 GHITM GIT2 GLG1 GLIPR2 GLT1D1 GLT8D1 GLUL GMFG GMPPB GMPR GNA13 GNAQ GNG5 GNG7 GNL3 GOLGA4 GOLGB1 GPAA1 GPBP1 GPNMB GPR180 GPR183 GPX4 GRAMD1B GRN GRSF1 GSN GSTK1 GSTO1 GTF2I GTF2IRD2B GYPC GYS1 GZMB H1-2 H2AC6 H2AZ1 H2AZ2 H2BC12 H3-3B H4C3 HCST HDDC2 HELB HERC2 HERC5 HERPUD1 HES4 HESX1 HEXA HIF1A HIGD2A HINT1 HINT2 HIVEP1 HIVEP3 HLA-A HLA-B HLA-C HLA-DMA HLA-DMB HLA-DOA HLA-DPA1 HLA-DPB1 HLA-DQA2 HLA-DQB1 HLA-DRA HLA-DRB1 HLA-DRB5 HLA-E HLA-F HM13 HMGB1 HMGB2 HMGCS1 HMGN1 HMGN3 HMOX1 HNMT HNRNPA0 HNRNPA1 HNRNPA2B1 HNRNPDL HNRNPH1 HNRNPR HOXB2 HSD17B11 HSD17B7 HSH2D HSP90AA1 HSP90AB1 HSP90B1 HSPA1A HSPA5 HSPB1 HVCN1 HYCC1 ICE1 ID2 IDH3A IER2 IER3 IFI16 IFI27 IFI30 IFI35 IFI44 IFI44L IFI6 IFIH1 IFIT1 IFIT2 IFIT3 IFITM1 IFITM2 IFITM3 IFNLR1 IGF2R IGFBP4 IGFLR1 IGLL5 IKZF1 IL10RA IL1RN IL3RA IL4I1 IL6ST INHBA INPP4A INSIG1 INTS12 IRAG2 IRAK4 IRF1 IRF2BPL IRF4 IRF7 IRF8 ISCA1 ISG15 ISG20 ITCH ITGA4 ITGB2 ITM2B ITM2C ITPR1 ITPR2 ITSN2 JAK1 JAK2 JAML JCHAIN JPT1 JTB JUN JUNB JUND KCTD19 KCTD5 KDELR1 KDELR2 KDM6B KHDRBS1 KIAA0040 KLF3 KLF4 KLF6 KLHDC4 KMT2E KRT5 KRTCAP2 KTN1 LAMP5 LAMTOR2 LAMTOR4 LAP3 LARP4B LDHA LDHB LDLRAD4 LEMD3 LEPROTL1 LGALS1 LGALS3 LGALS3BP LGALS9 LGMN LILRA4 LILRB1 LILRB4 LIMD2 LIME1 LIPA LMNB1 LNPEP LRBA LRP1 LRPAP1 LRRC26 LSM10 LSM2 LST1 LTA4H LTAP1 LTB LY6E LY86 LY9 LY96 LYN LYZ LZTFL1 M6PR MAD2L2 MAF1 MAFB MAN1A1 MAN2A1 MAN2B1 MANF MAP1A MAP2K6 MAP3K8 MAP4K1 MAPRE1 MARCHF1 MARCKS MARCO MASTL MCEMP1 MCL1 MCOLN2 MCRIP1 MED13L MED25 MEF2C MFN1 MGAT2 MGST2 MGST3 MIA3 MICOS10 MICOS13 MIF MILR1 MIMS2 MLF2 MMADHC MNDA MOB1A MORF4L1 MPEG1 MPG MPPE1 MRC1 MRPL16 MRPL17 MRPL34 MRPL36 MRPL41 MRPL43 MRPS18B MRPS6 MRTFA MS4A4A MS4A7 MSL3 MSR1 MT-ATP6 MT-ATP8 MT-CO1 MT-CO2 MT-CO3 MT-CYB MT-ND1 MT-ND2 MT-ND3 MT-ND4 MT-ND4L MT-ND5 MT-ND6 MT2A MTG1 MTHFD2 MX1 MX2 MYBL2 MYD88 MYDGF MYL12A MYL6 MZB1 MZT2B N4BP2L1 N4BP2L2 NAA25 NACA NAMPT NAPA NAPSA NBPF10 NBPF14 NBPF19 NCF1 NCF2 NDUFA1 NDUFA11 NDUFA13 NDUFA2 NDUFA3 NDUFB1 NDUFB2 NDUFB4 NDUFB7 NDUFB8 NDUFC2 NDUFS5 NDUFV2 NEDD8 NEK8 NFATC2IP NFE2L2 NFKB1 NFKB2 NFKBIA NFKBIZ NFX1 NGLY1 NIBAN3 NIN NINJ1 NIPA1 NIPA2 NIPBL NKG7 NME2 NME4 NME8 NMI NOP10 NOP53 NOTCH2 NPC1 NPC2 NPM1 NR3C1 NR4A3 NRDC NREP NRROS NSD3 NSRP1 NT5C3A NT5DC1 NUB1 NUCB2 NUDCD1 NUDT1 NUDT22 NUDT5 NUP210 NUP214 NUP62 NUPR1 OAS1 OAS2 OAS3 OASL OCIAD2 ODF2L OFD1 OGFRL1 OGT OLR1 OPTN OS9 OSTC OXR1 P2RY14 P2RY6 P4HA1 P4HB PACSIN1 PAIP1 PALM2AKAP2 PARK7 PARP10 PARP12 PARP14 PARP8 PARP9 PARVB PAXX PBRM1 PCBP1 PCM1 PCMTD1 PCNT PDAP1 PDE4B PDE7A PDHB PDIA3 PDIA4 PDIA6 PEA15 PECAM1 PET100 PFDN5 PFKL PGD PGK1 PHACTR1 PHACTR4 PHEX PHF11 PHF14 PHF3 PHKB PHKG2 PHTF1 PHYKPL PI4K2B PIK3AP1 PIK3CD PIK3CG PIM2 PIM3 PIP5K1A PKM PLAC8 PLBD1 PLD3 PLD4 PLEK PLEKHD1 PLP2 PLSCR1 PLVAP PMAIP1 PML PNISR PNN PNOC PNPLA6 PNPT1 PNRC1 PNRC2 POGLUT3 POGZ POLB POLD4 POLR2L POMP POU2AF1 PPA1 PPARG PPDPF PPIB PPM1J PPM1K PPP1R14B PPP1R15A PPP6R1 PPT1 PRDX1 PRDX5 PRKAG2 PRKCD PRMT1 PRMT2IP PRMT7 PRPF8 PRRC2A PSAP PSIP1 PSMA1 PSMA2 PSMA4 PSMA5 PSMA6 PSMA7 PSMB10 PSMB6 PSMB8 PSMB9 PSME1 PSME2 PTCRA PTGDS PTPN1 PTPN2 PTPN22 PTPRCAP PTPRS PYCARD QDPR RAB11FIP1 RAB1B RAB29 RAB40B RABGAP1L RAC1 RAC2 RACK1 RAD23A RALA RALY RAN RASSF2 RB1 RBBP4 RBBP6 RBBP7 RBCK1 RBIS RBM17 RBMX RBP4 RBPJ REL RELA RELB REPIN1 RERE RETN RFTN1 RFX5 RGCC RGL1 RGS1 RGS10 RGS2 RHEX RHOA RHOG RILPL2 RIPOR2 RMC1 RNASE1 RNASE6 RNASEH2B RNASEK RNASET2 RNF126 RNF144B RNF213 RNF5 RNH1 RPL10 RPL10A RPL12 RPL13 RPL13A RPL15 RPL17 RPL18 RPL18A RPL19 RPL21 RPL22L1 RPL23 RPL23A RPL26 RPL27 RPL27A RPL29 RPL3 RPL30 RPL31 RPL32 RPL34 RPL35 RPL35A RPL36 RPL36A RPL37 RPL37A RPL38 RPL39 RPL4 RPL5 RPL6 RPL7 RPL7A RPL9 RPLP0 RPLP1 RPLP2 RPN1 RPS10 RPS11 RPS12 RPS13 RPS14 RPS15 RPS16 RPS17 RPS18 RPS19 RPS2 RPS20 RPS21 RPS23 RPS25 RPS26 RPS27 RPS27L RPS28 RPS29 RPS3 RPS3A RPS4X RPS5 RPS6 RPS6KA4 RPS7 RPS8 RPS9 RPSA RRBP1 RSAD2 RSBN1L RSL24D1 RSRP1 RTN3 RTN4 RUBCN RUBCNL RUFY4 RUNX2 RUNX3 S100A10 S100A11 S100A13 S100A4 S100A6 S100A8 S100A9 SAMD9 SAMD9L SAP18 SAP30BP SARAF SAT1 SATB1 SCAMP2 SCAMP4 SCAMP5 SCARB2 SCD SCLT1 SCP2 SCT SDCBP SDF2 SDF2L1 SDR39U1 SEC11A SEC11C SEC13 SEC61A1 SEC61B SEC61G SEC63 SEL1L3 SELENOF SELENOH SELENOK SELENOS SELL SELPLG SEMA7A SEPHS1 SEPTIN1 SEPTIN6 SEPTIN9 SERBP1 SERF2 SERP1 SERPINA1 SERPINB1 SERPINB9 SERPINF1 SERPING1 SETX SF1 SF3B2 SF3B4 SFMBT2 SFT2D2 SGK1 SH3BGRL SH3BGRL3 SH3KBP1 SHD SHFL SHOC2 SIDT1 SINHCAF SKAP2 SKIC3 SLA2 SLAMF7 SLC11A1 SLC15A4 SLC20A1 SLC25A3 SLC25A5 SLC35F3 SLC35H1 SLC38A2 SLC38A5 SLC44A2 SLC7A5 SLC7A6OS SLC7A7 SLC8A1 SLC9A7 SLCO2B1 SLFN5 SLIRP SMAD3 SMARCB1 SMARCE1 SMC3 SMC4 SMC6 SMCHD1 SMDT1 SMG1 SMIM3 SMIM5 SMPD3 SNAPIN SND1 SNRPB2 SNRPD2 SNX10 SNX18 SNX20 SOCS1 SOCS3 SOD2 SORL1 SOX4 SP100 SP110 SPARC SPATS2 SPCS1 SPCS3 SPG21 SPI1 SPIB SPINT2 SPOP SPP1 SPSB3 SQLE SQSTM1 SREBF2 SRGN SRP19 SRP9 SRPRA SRRM2 SRSF10 SRSF11 SRSF5 SSR1 SSR2 SSR3 SSR4 SSRP1 ST6GAL1 ST6GALNAC4 STAMBPL1 STAP1 STAT1 STAT2 STAT3 STAT4 STK17A STMN1 STRBP STX7 STXBP2 SUB1 SUDS3 SUSD1 SYF2 SYNGR2 SYNRG TAF7 TAGAP TAOK1 TAP1 TAPBP TASL TATDN3 TAX1BP1 TBC1D1 TBC1D13 TBC1D8 TBCA TCEA1 TCF4 TCL1A TFEC TGFB1 TGM1 THBS1 THEMIS2 THOC2 TIA1 TIAL1 TIMP1 TIMP2 TINF2 TKT TLE5 TLR7 TM9SF2 TMBIM4 TMCO1 TMED10 TMED9 TMEM109 TMEM165 TMEM18 TMEM258 TMEM35B TMEM50A TMEM8B TMIGD2 TMSB10 TMSB4X TMX1 TNFAIP2 TNFAIP3 TNFAIP8 TNFRSF17 TNFRSF21 TNFSF10 TNFSF13 TNFSF13B TNKS2 TOMM20 TOMM7 TOP1 TOR1AIP1 TOX4 TP53I13 TPM2 TPM4 TPR TPT1 TPTEP2-CSNK1E TRA2B TRABD TRADD TRAF4 TRAFD1 TRAM1 TRANK1 TRAPPC2L TREM1 TREM2 TRIM14 TRIM22 TRIM25 TRIM5 TRIM56 TRPM4 TSC22D3 TSC22D4 TSPAN13 TSPAN3 TSPO TSPYL2 TTC14 TTC17 TTC24 TTC7A TUBA1A TUBA1B TUBB TUBG1 TUT4 TXN TXNIP TXNL1 TYMP TYROBP U2AF1L4 UBA52 UBA7 UBB UBC UBE2J1 UBE2L6 UBL5 UBR2 UBXN2A UBXN4 UCP2 UGCG UHMK1 UNC93B1 UQCR10 UQCR11 UQCRB UQCRH USP15 USP18 USP25 USP28 UTRN UVRAG VAMP5 VAMP8 VAPA VCP VDAC3 VEGFB VIM VMO1 VMP1 VPS13C VPS36 VPS51 VSIG4 WARS1 WASF2 WASHC1 WBP1 WDFY2 WDFY4 WDR6 XAF1 XBP1 XPNPEP1 XRN1 YBX1 YPEL5 YTHDC1 YWHAB YWHAH ZBTB20 ZC3HAV1 ZDHHC17 ZDHHC4 ZFAT ZFP36 ZFP36L1 ZFP36L2 ZFYVE26 ZMIZ2 ZMYM2 ZMYM5 ZNF267 ZNF672 ZNF706 ZNF800 ZNFX1 ZNG1B ZRANB2
